Paper: PMC11420347
Gene lists read by software from the paper's tables and supplementary files (Rummagene). Names were converted to human gene symbols, whatever the organism studied; row order is not kept.

Column: 41408_2024_1146_MOESM2_ESM.xlsx-S4-Unnamed_3
Genes (128): MFHAS1, OSBPL10, ARID1A, SGK1, XPO1, CD36, TNFRSF14, HVCN1, MEF2B, BTG1, CD79B, KLF2, NKRF, SF3B1, DIS3, SPEN, CSF1R, NOTCH1, MYC, TP53BP1, BTK, UBE2A, POU2AF1, CXCR4, ZFP36L1, XBP1, MYD88, KLHL14, FAS, IRF4, FOXO1, BCL6, CDKN2A, TBL1XR1, GNAI2, EZH2, CDKN2B, JUNB, RHOA, PIM1, ATP10A, DDX3X, CCND3, DUSP2, NFKBIE, EP300, ATM, ADGRL2, MAML1, PIK3R1, STAT6, MCL1, CD79A, DTX1, CDC50A, ETS1, H1-4, H1-5, ETV6, CD83, SETD2, ACTB, PCBP1, SETD1B, BCOR, KRAS, TNFAIP3, KMT2D, BRAF, CREBBP, RRAGC, TP53, GNA13, H3C8, TET2, NFKBIA, TNIP1, MPEG1, STAT3, BCL2, ID3, POU2F2, CD274, NFKBIZ, TMSB4X, PARP2, NRAS, NOTCH2, CD58, ZEB2, KLHL6, BTG2, TCF3, H1-3, IRF8, EBF1, CD70, B2M, BCL10, ITPKB, ARID5B, PRDM1, TP63, SMARCA4, PRKCB, IRF2BP2, BCL7A, FBXW7, MALT1, SPIB, TOX, PIK3CD, CIITA, PLCG2, CARD11, PTPRD, SOCS1, P2RY8, S1PR1, MAPK1, ARID1B, PIK3CA, H1-2, PTEN, PAX5, REL, MAP2K1, S1PR2

Column: 41408_2024_1146_MOESM2_ESM.xlsx-S4-Unnamed_4
Genes (122): TNIP1, PAX5, ZFP36L1, DTX1, SGK1, CREBBP, ARID5B, PRDM1, H1-4, MALT1, ZEB2, CIITA, PRKCB, BTG2, UBE2A, SF3B1, CCND3, POU2AF1, CD79A, RHOA, CD274, SMARCA4, NOTCH2, CDKN2B, CD36, SETD1B, ETV6, P2RY8, TNFRSF14, ADGRL2, DIS3, DUSP2, MAP2K1, ATM, MCL1, BCL7A, S1PR2, SPIB, CD83, PTPRD, NKRF, EBF1, CSF1R, BTG1, BRAF, MPEG1, SPEN, STAT6, TET2, TP53, MYC, CD58, BCL6, KLHL6, ACTB, IRF4, CXCR4, NOTCH1, CDC50A, NFKBIE, KLF2, STAT3, CD79B, MAPK1, NFKBIZ, TMSB4X, IRF2BP2, HVCN1, PIM1, S1PR1, PIK3CD, GNAI2, XPO1, KRAS, EZH2, RRAGC, FOXO1, DDX3X, H3C8, ARID1A, REL, BCL2, SOCS1, KMT2D, PLCG2, XBP1, H1-3, PCBP1, BCL10, ITPKB, H1-5, NFKBIA, ETS1, OSBPL10, ARID1B, CD70, PIK3CA, BTK, TP63, NRAS, CARD11, JUNB, ATP10A, TCF3, TNFAIP3, IRF8, PIK3R1, FAS, KLHL14, TP53BP1, SETD2, TBL1XR1, PARP2, MYD88, BCOR, TOX, GNA13, POU2F2, FBXW7, EP300, H1-2, CDKN2A

Column: 41408_2024_1146_MOESM2_ESM.xlsx-S10-Unnamed_2
Genes (69): RHOA, CREBBP, DNMT3A, EP300, NOTCH1, SGK1, BTG2, PIK3CA, SMARCA4, CARD11, SETD1B, PTEN, KLHL14, KMT2D, TNFRSF14, CDKN1B, POT1, STAT3, DDX3X, TP53, MYD88, ATM, TP63, EBF1, ITPKB, CD58, PCBP1, IRF4, CDKN2A, GNAI2, HLA-A, CXCR4, MEF2B, FLT3, ID3, BTG1, CCND1, ARID1B, IKBKB, TNFAIP3, B2M, BCL6, KLF6, KRAS, SOCS1, PTPN6, KLF2, IDH2, EZH2, DIS3, BCL10, ARID1A, DTX1, MYC, DUSP2, PRDM1, SYNE1, CD70, SETD2, SRSF2, TLR6, CCND3, BCOR, TRAF5, PIM1, PTPRD, CD79B, TRAF2, P2RY8

Column: 41408_2024_1146_MOESM2_ESM.xlsx-S12-Unnamed_5
Genes (1065): TMEM132E, PRAMEF1, TNFRSF11A, OR8U1, LAMA3, OR8B4, PCDHB1, WRAP53, NEGR1, PODXL2, RERGL, AFP, YIPF1, PLAGL1, CUL4A, SKP1, GALP, DCUN1D1, YIPF4, PTEN, PREX2, CLDN16, B3GAT2, GRB14, ID2, PHEX, PRLR, ZNF502, ADGRL3, SEC22B, PIM2, AFAP1L1, PAPOLB, LRIT3, CYYR1, OR52N1, DGCR2, ZBTB38, CFLAR, ETV6, NFATC3, ZNF480, ZBTB34, HCCS, USP24, OSMR, PGAP4, PLCD3, FAAH, LRRC57, ACTN4, RHBDF2, MAP4K4, TXNL1, BRWD3, MUSK, MALRD1, NALCN, PRKN, PHF19, LAMB4, FGFR2, GABRG3, RBM38, CTNND2, DMBT1, TBC1D20, EML1, CTNNA2, KEL, KCNG1, TMEM185A, ISL1, CDH10, UBAC1, WEE2, PLA2G4F, SLC26A4, CHRNA4, ZNF549, OR4K17, APBA2, CCDC63, HLA-DRA, CALY, RAPGEF2, RUNX1T1, H2BC17, ITPRIP, KBTBD11, SOX12, NFE2L3, MAGEB2, CAMK2D, LPAR3, MKNK2, CPQ, CLIP2, ANO5, SH2B1, SYT4, STK36, TMEM131, TPRG1, FIGN, C1QL1, ADO, NMUR1, MFSD2B, TRIM8, CHEK2, ZNF879, MPP7, CFAP300, C2orf72, FREM2, ADNP2, KALRN, PIWIL3, ACVRL1, CRPPA, KCNMB2, IQCH, ASTN2, KHDRBS1, RUBCNL, SCN7A, CHN1, C17orf113, GAREM2, OPLAH, P2RY1, KLB, TUBAL3, APLP1, SAMD5, ENOX2, EHD1, FBF1, ALG10B, AKAP6, CEP112, DGKB, ALPL, ETV1, H1-2, MPEG1, GALNT17, OR1D2, MRPL30, SPAG4, HPF1, COL6A6, S1PR1, OR2F1, CEP95, TAS2R4, RBL1, F11, ZFP36L2, SMCHD1, CCT3, PATJ, GCNT4, TSC2, TAL1, PPP3R2, HGF, LZTS3, MROH9, LAMA1, HCK, LEP, GABRA3, NRK, IL31RA, PTPRS, ZNF286A, PRKRIP1, TAF7L, KLF17, LMO4, PRRX1, ZNF296, ACOT11, MYO16, SLC16A11, SF3B3, HS3ST4, MTAP, MRFAP1L2, ARFGEF3, SRGAP1, ALK, QPCTL, ANGPTL1, AKR1D1, KRTAP24-1, PIM1, UHMK1, ACBD3, MUC12, GLI3, MEIS1, GABRG1, HIPK2, BTG2, CHD9, RHOA, DCAF8L1, DPY19L1, EPRS1, HECTD3, NKD1, ZSCAN25, ABCD2, PRDM6, OR51A4, NOL4, GPR19, GRPEL2, MGAT4C, LIMD2, H4C11, C4orf54, MOV10L1, KIF7, FAM13A, TAP1, MAP3K13, GLYCTK, TRPM6, RASGEF1A, OR10G7, PLXDC2, ANKFN1, SPRY4, LRTM3, ANKRD30A, CNTLN, FAT4, APOBEC3G, CCL8, CRACD, KIAA1549L, KIAA0586, TENM1, CDH8, PIP5KL1, NUP62CL, TFPI, AFG2B, CREBRF, CCDC142, SPRR2G, KCTD16, PSG4, RPL38, PGR, DTWD2, MAU2, ESRRG, SH3TC2, RPL36A, BRINP3, GNAQ, ZNF33B, ZNF189, SMAD2, CACNA1D, PLEKHD1, WIPI2, CCBE1, TPTE2, BCL7A, ESR1, HEMK1, BDH1, C14orf180, RAD17, ABCC9, RCAN2, CUL3, VWA2, SPIB, FOXA2, UGCG, BACE2, TPST2, ZNF181, CCDC141, PLEKHA6, HAS2, ELAVL2, ZDBF2, STC1, TGFBRAP1, SRGAP3, DBNL, LRRTM4, H2AC17, DYNC1I2, FREM3, HTATSF1, KCNQ3, CD27, SDK1, SORCS1, MTRR, OR2M2, LRRC7, SLC24A4, SLC37A1, PLCXD1, FBRSL1, DSC3, SLC4A10, FBXW10B, RSPO2, ESRP1, RIMBP2, H2AC11, IPCEF1, CDKN1B, CEP350, SCN5A, OR4K2, OR4D1, ARHGAP25, CREG1, ZBTB7B, CPSF3, TCL1B, SLC26A7, TFAM, OR5D3, ARHGAP10, ST6GALNAC3, AGPAT5, TRMO, GEN1, GFRA1, BTG1, GRHL2, KPRP, ZNF134, ALS2CL, DSC1, THSD7A, GATA6, PTPN14, DPP10, SGK1, JPH2, RBM33, POT1, TNFRSF13C, SRCAP, STX7, ADAMTS16, RUBCN, SLC39A5, RNPC3, PSG6, ZDHHC15, MKI67, PFKFB3, NEURL1B, CEP164, MYO6, USP36, ADARB2, SDCBP, LMTK2, PUS7L, MYH14, HFE, LRATD2, BIVM, CRIM1, REPIN1, ARHGEF10L, CSNK2A1, GRIN2A, ADAM21, MYO18B, FBXO27, FIBP, IGLL5, ZCCHC3, PLPPR5, H2BC21, IRAG2, INO80, LANCL3, H4C5, PNMA2, RHOF, ZNF484, NUP160, ENTPD7, GRM7, CTTNBP2NL, KCNJ15, EPS8L3, WFS1, ZNF366, ANKRD34C, FLRT2, RAB12, DAPK1, CUL2, FBXO8, MAGEB3, CIT, FAM241A, CYB5R5, FMNL1, H3C7, DVL3, CYP2C9, SCRN3, LOC122526780, PHACTR2, DAAM1, NEK10, PLCL1, RPS6KA5, THBD, CTTNBP2, FGL2, FMO1, ADGRL1, CNKSR3, MMD, IER2, RAG1, PCK2, PIWIL4, PRPS1, LRRK1, FAT3, H4C9, FBN3, AQP4, ATP6AP2, CYFIP1, LMO7, HDGFL1, PPP1R17, PSMC2, SLC45A1, CALCRL, ITPKB, ATXN7L1, RALA, STK32C, TUBA3C, PCDHB6, RNF217, ADAMTS15, OR7D4, CPEB2, TMSB4X, RFWD3, ZNF99, SLC25A3, RBM41, WDR87, LRAT, ZNF792, WDR97, SLC71A2, PRAMEF18, NRXN3, SRD5A3, TP53, MAL2, ATP7A, HRH2, KCNMB4, INTS1, ANXA1, JMJD6, GOLGA6L7, SEMA3E, LTBP1, SCN1A, SPATA31A6, STAT3, ELMO1, MRGPRX1, PAQR9, SLC17A3, SCN2A, OR2AK2, DENND3, ZBTB17, DNAL1, NOS2, HHLA1, SCART1, FGF23, CATSPERT, FAM171B, PNRC2, TXNDC16, CREBBP, ZNF716, DCP1B, FAM135B, SVEP1, IFFO2, ZNF417, CST4, FFAR1, IL36RN, AP4M1, LFNG, ADAM30, CEP192, GDAP1, NEMP2, APLP2, OR13C8, ERAP1, GALC, PHGDH, CSK, FLT3, HECW1, LIMCH1, SH2D1B, MARCO, PPP1R1C, CCDC175, ZNF516, DNAAF11, GALNT13, OR5B21, SRSF12, MXRA5, PRR35, RYR2, PREP, GTF2IRD1, NCCRP1, PON1, CDNF, PTPRG, SPINK5, PCDHB16, SP100, DICER1, PCDHGB2, KRAS, TEX30, TIMP2, ABI3BP, PPP1R2B, TMX3, STK3, FAM133B, RIF1, ZNF280A, ISM2, CD38, MCUR1, KLK15, PIF1, TRIM56, BCAS1, ISLR2, CRYBG3, H2BC10, PCDH19, ZNF419, XPR1, BFSP1, RASA2, HMCN2, MYEOV, GABRB3, HNRNPA2B1, HTR2C, CADM3, TMEM178B, B3GNT3, SIPA1L2, DLX5, MAGEA8, ERV3-1, OSBPL10, DNAH6, PEX1, IQSEC3, H3C8, SPATA21, GBE1, EGR1, DRP2, C2orf69, IFI44L, RD3, FAM120AOS, CHST6, TRIP11, SLC9A6, IFT70A, OR10G8, SHISA9, CCR6, KLHL14, MLXIP, ZNF462, GNAT3, PDZD4, CMSS1, GMPS, CCDC146, ANLN, TNFRSF10A, GTPBP10, HJURP, MYH15, NFIC, VGLL3, ZNF415, PGLYRP3, PHF3, OR2A14, MAPK1IP1L, NIPA2, GAK, PLCB4, OR10J1, ATRNL1, ODAD2, CCND1, EIF1AX, TMEM225, FAR1, AP5B1, SSTR1, SLIT3, FMO5, DST, CXXC4, PAX5, EDEM3, MAPK8IP1, PHF5A, ERO1B, GTF3C1, SLC1A2, MDN1, ABHD11, ANKRD60, CHPF2, ZNF558, JADE3, CADM1, TMEM138, ATRX, DNAJB5, SLK, DUSP16, OR4D5, CFTR, PEAR1, ZNF586, PRPF40A, VPS53, ZNF829, CTSB, SLCO1A2, RASSF6, HACE1, CLDN18, DSP, POLR3E, ADAM7, MYL1, ATXN7, RBFOX1, KCNA4, SYNJ1, HNF4G, RPL22, MTMR12, MTARC1, MINAR1, APOOL, CAPS2, ADGRL4, ARHGEF15, MAGI1, H1-5, PSG9, SALL1, DMXL1, PGPEP1, ADH5, ZNF81, DMAC2, MYOM2, SLC38A1, NHS, IL1RAP, KCNJ6, TENM3, ENY2, PPM1L, SNX5, ABCG2, SMAD1, CILP2, IGSF21, SENP6, NME3, STAG3, ZNF239, VSTM4, FUT4, GAS7, FILIP1, PLCB1, PLCE1, TLR6, FZD6, OR6C68, RRP7A, SCRG1, HMCN1, URGCP, PDILT, UNC13B, ATMIN, RSBN1, ABCC10, SMO, EID1, FANCG, DTX1, PTCHD4, CACNG2, RSPH1, PAN3, IKBKB, DSC2, ANKRD62, KLF2, BTBD3, ZNF714, PCDH10, MYBL1, IRS4, SOX17, PCDH9, H3C13, CNNM1, LRIG2, AEBP1, FAM133A, PANK2, LOXHD1, KLHL1, CD70, NID2, NLRP13, OVCH1, MYL10, ACTG1, ARHGAP26, GREB1, TCERG1L, CENPF, GRHPR, KCNJ16, HBEGF, ZNF234, USP49, MATCAP1, PCDHGA8, PBX2, PABPC1L2A, ITGAV, GRM6, ZKSCAN2, ZNF225, DNAJC15, MUC3A, CACNA1I, NRXN2, VN1R2, DACT1, NCAM2, NLRP8, CRIP1, PGGT1B, CRTC3, KCNIP4, GPAT4, PEG3, TIMP4, EFS, RRM2, SYNE1, WDR37, CREBL2, LAMC2, CABP1, UGT3A2, CHRDL1, SHROOM2, MARCHF4, OPHN1, TMEM175, NAALADL2, TOR4A, GRIN2B, KSR2, RRAGC, IPO9, ARHGAP29, IL15, WDR26, RAB10, SP8, TNFSF4, PCOLCE2, CELF4, ZFC3H1, IRS1, DYNLL2, TGFBR3, NYNRIN, MS4A1, SFMBT2, ANKRD66, ZNF804A, MUC4, DYNC2H1, SOCS1, SLC4A4, DERL3, POFUT4, SEMA4D, MAP3K19, ZFPM1, H1-4, FLG, LTB, ZFP36L1, NUP210, MEI4, ID3, C1QTNF2, SRSF2, ANKRD44, NBPF11, C1orf216, ZXDB, AGGF1, ARF6, ECT2L, RPS20, KLF5, GATAD1, SSTR2, GPR35, FLACC1, SRPX2, RRN3, OR2A42, KIAA1217, KCNF1, MKKS, TTL, PCDHGB1, MAGEC1, CACNA1E, STEEP1, TTC39A, FOXO1, FUT9, NUPR2, FTCD, CCRL2, NR4A2, SLC4A8, MINAR2, SMIM31, EPG5, MYO3A, CD79A, TMEM212, PDE11A, DZIP3, SIRPG, SMOX, TACR3, PRKAA2, PLG, LCN9, H2BC3, TP53I3, CD47, EMP1, AGO1, CLEC1A, VMP1, CYLD, KATNBL1, HSPD1, PDE7A, RPTN, ZFHX2, C2CD5, CBLN1, AXL, PKHD1, ZNF729, PPEF2, MED26, TRIM58, CANT1, YTHDF1, MYCT1, THEMIS, MSL3, CPNE4, THBS1, PTPRN, RPIA, RAP2B, SLC39A4, NBEAL1, INAVA, UCHL1, POM121, MAMDC2, ADH1C, NUAK1, CHRM3, HCN1, ZNF667, TRPM3, BCDIN3D, OR4L1, SCLT1, CD36, DUSP2, H2BC12, SFI1, ZNF423, TRAK1, ZNF628, EEIG1, IKZF3, POLR3H, PTPN18, SLC4A7, TTC8, TRAF5, KMT2D, ASAH2, KLHL29, HYCC2, YTHDF2, IGF1, PRICKLE2, COL4A3, PERM1, PTPN6, CLMP, MGAT4B, CCDC6, CLEC18B, CTCFL, ZMYM3, GPLD1, HOXA4, DDX3X, NPNT, GTF2H5, NLRP12, DGUOK, OR14K1, KIF16B, RECK, NOVA2, SLC22A10, MYD88, B3GLCT, AFF1, ZBTB20, LRP10, TEX15, HAL, DEUP1, SMC5, DLX1, GREB1L, CEP250, TNFRSF14, UBE2A, CPEB4, RGPD4, ENTPD5, GPR52, STK17A, RNF152, LRRIQ3, ADGRF4, LRATD1, DCBLD2, DNAJB14, LRRC9, UEVLD, HLA-B, CXCR4, GTSE1, ST6GAL2, NEFL, OR51L1, POLG2, POLL, GOLGA6L10, STK10, ATP11B, NRDC, GNAZ, RBM5, PNLIP, EIF5A, TTN, FXN, CBL, EPHA6, TMTC3, RPUSD4, TFCP2L1, OPCML, SERTM1, ERMN, TSC1, WDR25, CHIC1, IL23A, CYB5R4, GHR, OR56A4, KLF6, PTPRT, MTMR10, LMTK3, ELOF1, KRTAP21-2, PPP1R9A, PDX1, E2F2, KCNQ4, ALDH5A1, MYC

Column: 41408_2024_1146_MOESM2_ESM.xlsx-S12-Unnamed_6
Genes (1065): CTTNBP2, RIF1, SLC17A3, RGPD4, DSP, NYNRIN, FGFR2, CHIC1, CD47, RNF152, RAPGEF2, LRRK1, GATAD1, ZNF417, MYEOV, QPCTL, ZNF366, CHRDL1, EPHA6, SOCS1, GOLGA6L10, GABRG3, ZNF714, KATNBL1, APOOL, STAT3, SP8, PPP1R1C, IGF1, SLC25A3, IQSEC3, LAMC2, TACR3, ADGRF4, CPEB4, RRN3, GRIN2B, PRKRIP1, PHGDH, NBEAL1, NUPR2, GCNT4, MKNK2, GPR19, ANKRD30A, DCUN1D1, FLT3, IL15, FAM241A, SRPX2, ALK, TSC1, RD3, SMO, TAS2R4, HBEGF, ERMN, FAR1, JMJD6, NLRP8, NMUR1, PANK2, AKR1D1, MRFAP1L2, ZFPM1, CCDC175, C2orf72, SMCHD1, GNAQ, MTMR10, PRR35, CTNNA2, ARHGAP25, SCN1A, ELAVL2, ERV3-1, CAPS2, SRCAP, CHN1, H2BC21, ADH1C, CCL8, PTPRT, POM121, AXL, EML1, SMAD1, CACNA1E, SMOX, PSG6, GAK, PRDM6, ENY2, PREP, SRD5A3, LOC122526780, RBL1, CNTLN, SEC22B, SRSF2, IRS4, RASSF6, PLEKHD1, SYNE1, ATP11B, NLRP12, GPR52, TPTE2, SRGAP1, PTPRG, ALDH5A1, PCDHGA8, LIMCH1, GMPS, THBD, OSBPL10, ZKSCAN2, CRACD, ZNF484, NFATC3, HNRNPA2B1, EIF5A, OR2F1, B3GLCT, H2BC10, EID1, SYNJ1, NRDC, EHD1, ZNF134, PRAMEF18, PCDH9, ANKRD66, MAGEA8, TAL1, OR4D1, YIPF4, LMTK2, PSMC2, MYH14, SRSF12, OSMR, CFTR, MAL2, SALL1, DMXL1, ZNF549, MROH9, SCLT1, DYNC1I2, ITPKB, RUBCNL, YTHDF1, OVCH1, CSNK2A1, AFG2B, MFSD2B, SYT4, GRM6, GRPEL2, PODXL2, HJURP, KLF2, ISM2, MYO6, LIMD2, MUC3A, EIF1AX, SLC16A11, PCDHGB2, GABRA3, CTCFL, OR51L1, CHRNA4, GATA6, LRTM3, RBM5, ATP7A, ADH5, TCERG1L, RYR2, ZNF423, KCNJ16, DGKB, IGSF21, COL6A6, INAVA, FZD6, NEK10, MYD88, SHROOM2, UEVLD, ZNF81, GABRG1, KLB, HOXA4, HDGFL1, PNLIP, BTG1, CTSB, EEIG1, PREX2, FGL2, ZBTB7B, FFAR1, SORCS1, PTPRS, ISLR2, ASTN2, GLI3, ADNP2, TNFRSF14, ABI3BP, MAGEC1, TGFBRAP1, PBX2, DICER1, FMO1, OR10J1, PTPRN, SLC26A7, H4C9, FIGN, CD79A, CHPF2, FAT4, RPTN, TAP1, XPR1, PRPF40A, LMO4, ALG10B, OR4K2, PLXDC2, PIM2, CDNF, MPP7, CEP250, VSTM4, RECK, EGR1, JADE3, SMAD2, ZNF516, USP24, DLX1, IQCH, ACOT11, B3GNT3, PIM1, MYH15, SOX17, DYNLL2, HEMK1, CXCR4, TAF7L, BCL7A, ZNF667, DBNL, MTAP, LANCL3, BRWD3, WDR87, CREBBP, PHEX, GALC, C4orf54, ISL1, NEGR1, CRIM1, TNFSF4, TENM1, KCNQ3, ZNF480, TEX15, RPL22, RBM38, CABP1, VPS53, PABPC1L2A, KCNF1, SLC26A4, RBM41, POFUT4, OR2A42, MED26, IL36RN, HPF1, SIPA1L2, GTF2IRD1, CALY, SPINK5, MCUR1, DACT1, CCDC141, EMP1, PPP1R17, TMTC3, UGCG, KCNJ6, LRIT3, COL4A3, POLG2, FBXO8, PLEKHA6, CCND1, CEP95, CCDC146, ZNF716, TXNDC16, GBE1, APOBEC3G, GPLD1, ZNF234, OPLAH, DNAJC15, FBXW10B, ESR1, NRXN3, H2AC17, PRKN, DCBLD2, PLG, NUAK1, ZDBF2, FOXA2, RPL36A, TGFBR3, DTX1, PLCE1, OR10G7, SH3TC2, MAPK8IP1, BACE2, ANKRD62, TIMP2, RPS6KA5, TMEM225, DNAH6, KCNMB2, ELOF1, ENTPD7, STK36, CHST6, HCCS, FAM13A, SLCO1A2, RAB10, PCOLCE2, PCDHGB1, WEE2, LAMB4, SPAG4, BRINP3, TMEM175, PIP5KL1, FANCG, RSPH1, GREB1L, ENTPD5, LRRIQ3, MYL1, FTCD, OR8U1, STC1, PDE11A, CYYR1, CCDC6, IFFO2, LFNG, STEEP1, TRIP11, DSC2, PCK2, SFI1, PLA2G4F, PPP1R2B, INTS1, ADAM30, ATXN7L1, OR4K17, ACTN4, ADAMTS16, UBAC1, ZXDB, WIPI2, MYO18B, ADAM21, PRRX1, DRP2, KLHL1, IL31RA, STX7, ZNF804A, MAGEB2, ADGRL4, PUS7L, ARHGEF15, UNC13B, THBS1, BTG2, HYCC2, AFF1, FAM171B, MYO16, MAP4K4, TMX3, FILIP1, ETV6, IKBKB, H2BC17, SCRG1, SH2D1B, RPS20, AP5B1, RBM33, ZDHHC15, TRPM3, PIF1, MXRA5, BCDIN3D, TNFRSF13C, TRAF5, FLRT2, OR6C68, DST, CHRM3, CD27, PGAP4, H3C8, GOLGA6L7, CREBRF, CLEC18B, APLP2, PPP1R9A, CCBE1, SCN2A, GABRB3, TMEM212, CACNA1I, POLR3H, MKI67, RRM2, ANO5, MARCHF4, STAG3, PDE7A, CLDN16, ADARB2, CDKN1B, NPNT, MMD, ZNF462, RIMBP2, PCDHB6, C1orf216, OPHN1, ZNF586, H3C13, OR7D4, H4C16, ZFHX2, FAT3, ZNF239, C2orf69, GALP, NFE2L3, HCK, CMSS1, MDN1, FMO5, SLC4A7, TBC1D20, GRB14, S1PR1, RAD17, SKP1, TRIM56, HS3ST4, CCT3, TFAM, TMEM131, TIMP4, MOV10L1, DMBT1, PGLYRP3, ATP6AP2, ZFC3H1, CCRL2, CBLN1, OR2M2, LAMA3, CNKSR3, HTATSF1, KRTAP21-2, EPRS1, GHR, CPNE4, LRRC57, OR13C8, SFMBT2, ARHGAP10, PLCL1, H4C11, LRATD1, SVEP1, PLCXD1, H3C7, SLC22A10, VMP1, KIF7, PPEF2, SCRN3, IRAG2, SSTR2, MAGI1, ZNF628, RPIA, ANGPTL1, ST6GAL2, ACBD3, CFLAR, GEN1, ANXA1, SLC37A1, CCDC142, PNRC2, KLHL29, HRH2, CTTNBP2NL, NFIC, CYLD, TTL, TMSB4X, PRAMEF1, PAX5, HACE1, NR4A2, CREBL2, GDAP1, MATCAP1, H2BC3, OR2A14, LRRC9, KCNQ4, MYBL1, NRK, KRTAP24-1, NAALADL2, MGAT4B, LZTS3, FAM120AOS, PKHD1, OR1D2, ANKFN1, SLC4A8, DTWD2, ABCC9, MRPL30, CRIP1, ZNF502, SPATA21, SNX5, CD70, ATXN7, ATRX, ADGRL1, ZBTB20, HHLA1, MSL3, CACNA1D, PLCD3, NOS2, CCDC63, ANKRD34C, PGR, LRRC7, CEP164, TTN, TOR4A, KCNIP4, OR5B21, MTMR12, FBRSL1, BFSP1, IL1RAP, FUT9, HCN1, PNMA2, PFKFB3, DLX5, HNF4G, GTF2H5, STK32C, LEP, SRGAP3, ACTG1, SPRR2G, DZIP3, EFS, UBE2A, SPATA31A6, PCDH19, ARFGEF3, PLCB1, ACVRL1, TFPI, HGF, LTBP1, CANT1, ZFP36L2, PEG3, POLL, NUP62CL, ZBTB38, URGCP, ID3, MTARC1, GRM7, HFE, ZNF225, NKD1, PDX1, GTF3C1, SENP6, ELMO1, H2AC11, KCNJ15, TMEM138, SLK, TMEM185A, ZNF415, RCAN2, CUL4A, MAMDC2, DCAF8L1, F11, MALRD1, ST6GALNAC3, ZCCHC3, TPST2, ETV1, PRKAA2, BIVM, DCP1B, WDR37, PPP3R2, SLC4A4, EDEM3, KPRP, KBTBD11, ITPRIP, TP53I3, PSG4, KLHL14, IPO9, MPEG1, RHOF, CENPF, GRIN2A, POT1, OR5D3, GAS7, GRHL2, CXXC4, KHDRBS1, PGGT1B, PIWIL3, MAPK1IP1L, CEP112, SLC1A2, CDH10, ZFP36L1, SSTR1, DAPK1, ATMIN, DSC1, PERM1, SLC9A6, NUP210, PTEN, VGLL3, KCNG1, BTBD3, MARCO, IFI44L, KLK15, NUP160, NBPF11, ZNF419, ESRRG, HLA-DRA, PON1, DEUP1, CD38, ZNF792, SDCBP, MUSK, YTHDF2, NALCN, AFP, RAG1, IGLL5, MEI4, DGUOK, CTNND2, CALCRL, AQP4, CYP2C9, CLEC1A, MKKS, FGF23, KIAA1549L, TMEM132E, KIAA0586, TUBA3C, SMIM31, PCDHB16, TMEM178B, REPIN1, AEBP1, FBN3, OR56A4, PEAR1, MAGEB3, PCDHB1, MINAR1, FREM2, GNAT3, DUSP16, CUL3, CADM3, LRIG2, SF3B3, OPCML, STK17A, SP100, HSPD1, ERAP1, PHF5A, FLG, WFS1, LMO7, GRHPR, ECT2L, AGPAT5, SLC4A10, DUSP2, TSC2, SEMA3E, MUC4, PLPPR5, IPCEF1, ZNF33B, RAB12, ZBTB34, FMNL1, ODAD2, NME3, MINAR2, MUC12, DNAJB5, RAP2B, POLR3E, CILP2, GLYCTK, ZNF286A, ENOX2, HECTD3, KCNA4, DMAC2, TNFRSF11A, HAS2, PAN3, RHOA, FBF1, SCN5A, H1-4, PAQR9, ADO, GALNT17, CIT, MAU2, ESRP1, KLF6, OR51A4, SPIB, WRAP53, DGCR2, SIRPG, GTSE1, GPR35, CYB5R4, MYOM2, CREG1, OR52N1, ZNF879, HIPK2, ALS2CL, USP36, HMCN2, ABHD11, PGPEP1, ANKRD44, TENM3, SEMA4D, TCL1B, MYCT1, ZNF729, LRRTM4, CHD9, RNPC3, P2RY1, CACNG2, ANLN, RASGEF1A, NIPA2, CEP192, NCAM2, LRAT, RUBCN, AFAP1L1, ADAM7, DPY19L1, FBXO27, TTC39A, LOXHD1, FAAH, CLIP2, SLC45A1, SH2B1, SHISA9, DVL3, OR14K1, RALA, CSK, CD36, APLP1, LMTK3, DSC3, CPQ, RNF217, NEURL1B, DPP10, HMCN1, BDH1, SCN7A, WDR97, TFCP2L1, C2CD5, RASA2, CPSF3, FAM135B, DYNC2H1, ARHGEF10L, USP49, LRATD2, IER2, UGT3A2, ASAH2, KCTD16, LCN9, PPM1L, EPS8L3, GNAZ, DDX3X, DNAL1, ABCC10, CRYBG3, IFT70A, RRAGC, OR8B4, RSPO2, VN1R2, DERL3, APBA2, ZMYM3, ABCG2, SCART1, KMT2D, ZSCAN25, MLXIP, ZNF829, CPEB2, RUNX1T1, RERGL, C1QTNF2, TUBAL3, HTR2C, STK10, KRAS, ZBTB17, C14orf180, MYO3A, AGO1, PHF19, CLMP, YIPF1, SMC5, PDILT, PTPN6, ADGRL3, KEL, GPAT4, OR4D5, PAPOLB, ARHGAP26, SDK1, NLRP13, FIBP, PTPN14, CHEK2, IL23A, ZNF189, FOXO1, KLF5, FUT4, SLIT3, NEMP2, SLC39A4, SLC24A4, PTCHD4, HECW1, MS4A1, CDH8, UHMK1, OR4L1, RRP7A, SGK1, ALPL, ID2, PATJ, RBFOX1, PDZD4, NRXN2, EPG5, CRTC3, NHS, PCDH10, DNAAF11, VWA2, PRLR, MRGPRX1, FREM3, MAP3K19, DNAJB14, ANKRD60, CST4, MEIS1, CATSPERT, CFAP300, SAMD5, H4C5, ZNF280A, SOX12, CEP350, CNNM1, RHBDF2, SLC38A1, CYFIP1, THSD7A, ZNF296, ARF6, BCAS1, MGAT4C, C17orf113, PEX1, H1-5, LPAR3, ZNF181, HLA-B, TP53, UCHL1, LTB, GAREM2, ARHGAP29, PLCB4, AGGF1, LAMA1, ZNF558, NEFL, INO80, H2BC12, WDR26, CLDN18, PTPN18, IKZF3, HAL, AP4M1, PHF3, H1-2, MAP3K13, KCNMB4, TLR6, FAM133A, PRPS1, SPRY4, CBL, MTRR, OR2AK2, WDR25, CUL2, GTPBP10, TRMO, CADM1, TPRG1, CRPPA, TNFRSF10A, KSR2, TRAK1, CAMK2D, KLF17, E2F2, RFWD3, RPUSD4, CCR6, IRS1, KIAA1217, ZNF99, JPH2, TRIM58, RSBN1, NID2, KIF16B, SERTM1, CYB5R5, GFRA1, NOL4, MYL10, ERO1B, TTC8, CELF4, PLAGL1, SLC71A2, SLC39A5, TXNL1, C1QL1, GREB1, MYC, TEX30, FAM133B, PIWIL4, ABCD2, DAAM1, KALRN, NCCRP1, B3GAT2, PSG9, OR10G8, RPL38, FLACC1, TRIM8, FXN, ADAMTS15, AKAP6, THEMIS, NOVA2, ATRNL1, LRP10, ITGAV, TRPM6, DENND3, PHACTR2, STK3, PRICKLE2

Column: 41408_2024_1146_MOESM2_ESM.xlsx-S14-Unnamed_9
Genes (164): SCLT1, SLC25A19, NDST4, ARID1B, JARID2, JAG1, FSIP2, KCNJ18, H4C6, PHLDA1, ZNF722, SH3BP5, IFNGR1, HECW1, CCNI, PROK2, EYA4, SPIDR, C8orf34, FBXL5, EIF2S3, MICB, GPR141, AP1M2, KLLN, STAM2, MTAP, MYH15, DEFB136, FGF5, MYOCD, MYO3B, SCN3A, CACNA2D1, FANCL, ESPN, ENTHD1, CFAP300, ACTRT1, TSPAN9, AICDA, ARIH2, OR8S1, COPS4, MYC, GRIK2, ANKRD65, BEAN1, NUP153, STXBP5L, CALN1, ID3, JADE1, ZNF37A, VAT1L, MAN1A2, PTPRD, CLINT1, MYRIP, RYR3, DNAH1, SNTG2, SPRY2, THBS1, CELF4, FRMD4B, TSN, IL12RB2, IKZF3, VIL1, NPAP1, KCNH8, PABPC4L, SLC2A14, LMF1, SH3PXD2B, SERBP1, TMEM72, MYO15A, PDE10A, OTOL1, DSCAML1, ADH1B, GABRG3, CCND1, SALL4, AHI1, NECTIN3, ANGPTL4, CADPS, EPHA7, RAB6C, EIF4A2, TEN1, LIN28B, PGBD5, PRSS12, SLITRK6, MEOX2, ACTN2, FNDC1, FAM227B, NRXN1, APLF, KCNF1, FAM8A1, P2RY10, RB1CC1, SEPTIN11, GOLGA8B, DSCAM, CBLB, PARD3B, PMFBP1, DMD, GOLIM4, ZNF655, FOSL2, FLNB, SMYD3, FHIT, PACC1, NUP205, NF1, HNRNPD, DLG2, PMP22, PITPNM2, RASL11A, CUL5, BMP2K, IMMP2L, PXDNL, ANXA9, FGFR1, SLC25A31, HINT1, MYEOV, IMPG1, EPS15L1, SELP, CPEB2, PPP6R2, FNBP1, RTN4, MRPL4, SSU72, SOX5, WWOX, GSDMC, UBR2, PPP1CB, DUSP16, IL15, PAX7, AMY1C, NUDC, NFKBIZ, ADCY1, GPRIN3, MCTP2, ACSM1, PKN2, TSLIG3B

Column: 41408_2024_1146_MOESM2_ESM.xlsx-S14-Unnamed_13
Genes (163): ZNF37A, ANKRD30A, ID3, CACNA2D3, MTHFD1L, SLC16A7, PPP3CA, PMFBP1, TAFA5, FSIP2, EIF2S3, WIPI2, WWOX, MCHR1, GOLGB1, LMF2, PABPC4L, RORB, DLG2, DSCAM, ARHGAP30, MAP2K6, DNM2, PDE10A, SMYD3, OR1N2, ENOPH1, GSDMC, RASL11A, HEMK2, CDH19, KLLN, JAG1, CFAP300, KCNJ18, SP110, SOD1, SLITRK6, DMD, IGL, SEC31A, EPHA7, CPEB2, HINT1, TFAP2A, CDKN2A, H4C6, IMMP2L, CADM2, MLANA, PARD3B, PRR32, P2RY10, H3Y1, NECTIN3, SALL4, IKZF3, ESPN, DEPDC1, GRB2, STXBP5L, SOX5, FNBP1, TENM3, SACS, ADCY1, WARS2, BBX, SERBP1, NLRP3, PHLDA1, CDKN2B, CALN1, FHIT, RCBTB2, COL11A2, PGBD5, RTN4, BEAN1, RYR3, TSN, MYOCD, C8orf34, KCNF1, AMY1C, DIS3L2, GPRIN3, FNDC1, CSAD, SH3RF3, HNRNPD, CUL5, TEN1, WDR33, ONECUT1, SPRED1, MYO16, RCC2, MYRIP, FGFR1, OSTM1, AICDA, GPR141, ZNF722, PAX7, OTOL1, GATA3, TSPAN9, PRKCE, VAT1L, ZIC1, DMRTA1, TMEM72, HS3ST4, SMIM42, SPRY2, MYO3B, RAB6C, MEOX2, PRSS35, NUP205, LCP1, IL15, CORO2B, IL22RA2, CLINT1, MTHFR, CD274, NFKBIZ, IFT140, NRXN1, MCTP2, MTR, CACNA2D1, FANCL, MRPL9, INMT, KCNC4, SLC2A14, PXDNL, NCS1, SNX13, SCN2A, MRPL4, TTC1, GOLIM4, STAM2, HCLS1, EPS15L1, ACTRT1, NTM, TLE1, IGSF1, SPECC1, CELF4, NUP153, NF1, SH3PXD2B, VIL1, CADPS, GRIK2, MYC, PAK5

Column: 41408_2024_1146_MOESM2_ESM.xlsx-S15-Unnamed_6; 41408_2024_1146_MOESM2_ESM.xlsx-S15-Unnamed_7
Genes (158): NEU1, IFT122, ENPP7, MAPK7, RPL10, TRPC3, TSPAN8, CHRDL1, CASP8, PCDH10, FAAH, OR4K2, CACNA1D, TRPM5, CTDP1, EPHA10, PCBP1, CEL, OGFOD1, CHST13, ABCB5, PRDX2, KRABD5, VPS8, EID3, GNAS, INPPL1, NDUFB8, PEG3, ZFP30, SRRM1, NUP214, CNPPD1, CIITA, ADAM17, CAPN2, AFAP1L2, CAMK4, LYN, PPIC, ALKBH8, VPS13C, ANKH, TUBA3E, MAN2C1, GPR162, PCDHB1, ZNF846, BRD10, EEFSEC, PROKR2, SLC12A5, TMEM196, ROBO1, TMEM37, NOTCH1, ATP1A2, RAI14, P3H3, KCNK5, CYP4F22, COL2A1, ARSL, H1-0, GMCL1, NAV2, PLOD1, VSTM2A, ID3, SVIL, TMEM87B, PLEKHM2, TRIM65, TSPOAP1, FER, TNS2, PRDM1, IRGQ, ATP11A, TENM1, ALDH1A3, DNAH5, TIMELESS, KLF2, GNL2, FBXL13, EPRS1, AP1M1, CCND1, CDK18, NCBP3, PRPF4, SLC5A2, FBXO40, MYC, POLR3A, GORASP2, FAT2, HGF, AFF3, TRPM6, DDIT4L, ARID1A, ABCB11, UNC5B, FGFR4, HEXB, FLNC, OSBPL10, KIF20B, CERKL, DNAH10, UBQLN4, PLA2G2F, CATSPERT, ARRDC3, TACC1, P2RY8, ADGRB3, CHADL, BET1L, TMEM94, RIMS1, TTYH1, DPYSL3, GALK1, PCSK9, TNFAIP3, TEKTIP1, NWD2, TRADD, ACAT2, LMBRD1, MYH7, PHYHIPL, SLCO2A1, ALS2CL, DPH2, MRNIP, TRPT1, DCBLD2, LPCAT2, SACK1F, H1-4, SEMA3F, SIDT1, SLC10A7, FLNB, ADGRG4, MCF2L, UCKL1, HLA-A, ARHGEF15, BCL11B, BLTP1, CYP46A1, MRPS18A, TP53

Column: 41408_2024_1146_MOESM2_ESM.xlsx-S17-Unnamed_6
Genes (44): MYC, KLHL14, P2RY8, ARID1A, PTPRD, PIK3CA, ARID1B, SMARCA4, TNIP1, KMT2D, PCBP1, ITPKB, ARID5B, ATP10A, DUSP2, PIM1, CIITA, TP53BP1, FOXO1, EBF1, ADGRL2, STAT3, MAPK1, DTX1, CD58, SETD1B, MFHAS1, TNFAIP3, TP53, CREBBP, OSBPL10, BCL10, EP300, NOTCH1, ID3, IRF2BP2, H1-2, CCND3, KLF2, MEF2B, CSF1R, BCOR, ATM, SPIB

Column: 41408_2024_1146_MOESM2_ESM.xlsx-S17-Unnamed_7
Genes (43): MAPK1, P2RY8, BCL10, ATM, MYC, STAT3, TP53, BCOR, FOXO1, MFHAS1, PIM1, CREBBP, IRF2BP2, OSBPL10, KMT2D, ATP10A, PCBP1, KLHL14, TNIP1, ARID1A, KLF2, CD58, CCND3, CSF1R, ADGRL2, EP300, SETD1B, H1-2, NOTCH1, PIK3CA, ARID5B, TP53BP1, SMARCA4, ARID1B, SPIB, TNFAIP3, EBF1, PTPRD, ITPKB, DTX1, CIITA, DUSP2, ID3

Column: 41408_2024_1146_MOESM2_ESM.xlsx-S18-Unnamed_6; 41408_2024_1146_MOESM2_ESM.xlsx-S18-Unnamed_7
Genes (10): TRAF2, CDKN2A, MYC, CARD11, SMARCA4, BTK, CCND1, NOTCH1, PLCG2, TP53

Column: 41408_2024_1146_MOESM2_ESM.xlsx-S19-Unnamed_4
Genes (36): TNFAIP3, CARD11, KLF2, TP53, CD274, MEF2B, DIS3, BCL6, DNMT3A, GNAI2, PTPN6, ID3, TNFRSF14, SETD2, CCND1, EP300, CD70, STAT3, IDH2, CDKN1B, PRDM1, EZH2, CD79B, B2M, SRSF2, CDKN2A, IRF4, ARID1A, KMT2D, TP63, CXCR4, PIM1, KRAS, SOCS1, ATM, CREBBP
